Gene lists read by software from the paper's tables and supplementary files (Rummagene). Names were converted to human gene symbols, whatever the organism studied; row order is not kept.

Genes (13): CDC45, TBX1, SLC25A1, GNB1L, COMT, ARVCF, RANBP1, RTL10, ZDHHC8, UFD1, TRMT2A, TANGO2, CCDC188
Column: DataSheet1.XLSX-Table_S5-Table_S5_List_of_Mapped_Genes_to_O-Methylascorbate_using_the_FUMA_software

Genes (12): UFD1, RTL10, TRMT2A, ZDHHC8, SLC25A1, CDC45, RANBP1, GNB1L, TANGO2, ARVCF, COMT, TBX1
Column: DataSheet1.XLSX-Table_S5-Unnamed_2; DataSheet1.XLSX-Table_S5-Unnamed_3

Genes (64): BOLA2, NPIPB13, MAPK3, ZNF764, CD2BP2, SEZ6L2, TAOK2, CDIPT, C16orf54, CORO1A, SPNS1, RNF40, PAPSS2, ZNF771, ITGAL, FBRS, PPP4C, KLLN, ZNF768, SEPTIN1, PRRT2, DCTPP1, TBC1D10B, CFAP119, ZNF48, NFATC2IP, MVP, CTF1, ATAD1, LIPN, SLX1B, ASPHD1, GDPD3, RNLS, LAT, PTEN, PHKG2, YPEL3, BCL7C, ZNF689, SEPHS2, ALDOA, ZNF688, TLCD3B, ZNF629, MYL11, SRCAP, INO80E, ZNF668, ATXN2L, HIRIP3, TBX6, MAZ, LIPJ, KIF22, NPIPB12, FBXL19, PRR14, ZNF747, KCTD13, ZNF646, NPIPB11, LIPK, ZNF785
Column: DataSheet1.XLSX-Table_S8-Table_S8_List_of_Mapped_Genes_to_ascorbic_acid_2_sulfate_using_the_FUMA_software

Genes (63): PTEN, NFATC2IP, ITGAL, PRRT2, ZNF768, CDIPT, SEPHS2, TAOK2, TBX6, CFAP119, MAZ, BCL7C, C16orf54, FBXL19, ZNF688, ZNF764, ASPHD1, SPNS1, RNF40, CORO1A, KIF22, GDPD3, INO80E, SEPTIN1, BOLA2, PPP4C, RNLS, ZNF747, ALDOA, FBRS, ZNF689, PHKG2, LIPK, HIRIP3, TBC1D10B, ZNF668, MAPK3, ATAD1, KCTD13, PAPSS2, ZNF646, NPIPB11, ATXN2L, LIPN, ZNF629, TLCD3B, SLX1B, ZNF48, PRR14, SEZ6L2, YPEL3, DCTPP1, ZNF785, MVP, ZNF771, CD2BP2, LIPJ, LAT, SRCAP, KLLN, MYL11, PAGR1, CTF1
Column: DataSheet1.XLSX-Table_S8-Unnamed_2; DataSheet1.XLSX-Table_S8-Unnamed_3

Genes (21): RAP2A, CPA2, CPA5, SSMEM1, COPG2, ZC3HC1, FOXG1, CPA4, CEP41, CPA1, KLHDC10, ZFAT, TMEM209, KHDRBS3, TOM1L1, SEC61G, MEST, POM121L12, TSGA13, KIF2B, VSTM2A
Column: DataSheet1.XLSX-Table_S13-Table_S13_List_of_Mapped_Genes_to_O-methylascorbate_gene-sex_interaction_regions_using_FUMA

Genes (22): ZFAT, FOXG1, MEST, CPA2, KLF14, RAP2A, ZC3HC1, SSMEM1, TSGA13, VSTM2A, KLHDC10, CPA1, CEP41, COPG2, CPA5, SEC61G, KIF2B, TOM1L1, POM121L12, TMEM209, CPA4, KHDRBS3
Column: DataSheet1.XLSX-Table_S13-Unnamed_2; DataSheet1.XLSX-Table_S13-Unnamed_3

Genes (55): AGRP, TPPP3, TMEM208, CARMIL2, COX7C, CBFB, RIPOR1, STXBP4, PSKH1, HSF4, TRADD, SLC9A5, PARD6A, FHOD1, FGFR4, MATCAP1, ZDHHC1, DUS2, TARS1, C16orf86, MMD, PLA2G15, E2F4, CMTM3, DPEP2, LCAT, PRMT7, NFATC3, PHAF1, CKLF, EXOC3L1, ENKD1, UNC5A, CES2, TK2, CMTM2, DPEP3, KCTD19, LRRC36, ACD, COX11, HSD11B2, FBXL8, ELMO3, SLC12A4, ATP6V0D1, NOL3, CES3, ARL10, CIAO2B, B3GNT9, PLEKHG4, RASA1, GFOD2, CENPT
Column: DataSheet1.XLSX-Table_S15-Table_S15_List_of_Mapped_Genes_to_ascorbic_acid_2_sulfate_gene-sex_interaction_regions_using_FUMA; DataSheet1.XLSX-Table_S15-Unnamed_2; DataSheet1.XLSX-Table_S15-Unnamed_3

Paper: PMC11322087
